Source: Rummagene, which extracts columns of genes from supplementary tables. Genes are given as human symbols even where the study used another organism, and not in the table's order.

Genes (296): ABCA6, ACSL4, ACSS3, ADAM12, ADAMTS9, ADAMTSL1, ADAMTSL3, ADHFE1, AGBL4, AKAP9, AMER2, AMZ1, ANKRD18A, ANKRD36C, APCDD1, ARHGEF3, ATRNL1, B2M, BDP1, BOD1L1, CA2, CABLES1, CACNA2D3, CADPS, CAMK2D, CCDC7, CCDC88A, CCSER1, CD44, CDH18, CDH19, CDH20, CELF2, CEP290, CHL1, CHRM3, CHST11, CLDN11, CLDND1, CLIP4, CNKSR2, CNTN5, COL5A2, COLEC12, CPNE8, CREB5, CRYAB, CSMD1, CSMD3, CTNNA1, CYP7B1, DCHS2, DCLK1, DGKB, DHRSX, DLGAP1, DLGAP2, DPP10, DSCAM, DST, DYNC2I1, EFHD1, ELL2, EMP1, ENOSF1, ENTREP1, EPHA6, ERBIN, EYA1, FGF12, FGF14, FKBP5, FNDC3B, FTH1, GABRB1, GABRB2, GALNT10, GAPDH, GARNL3, GFAP, GLDC, GLIS3, GNA13, GNAS, GOLGA8A, GOLGB1, GPC5, GPM6A, GPNMB, GRIA2, GRID2, GRIK2, GRM5, GRM7, HMBOX1, HS6ST3, HSP90AA1, HSPA1A, HYDIN, IFRD1, ITPKB, ITPR2, JUNB, KALRN, KCND2, KCNH7, KCNH8, KCNIP4, KCNMB4, KCNQ5, KCTD16, KDM6A, KHDRBS2, KIRREL3, KLF6, KLHL32, KNOP1, LAIR1, LAMA2, LAMP2, LINGO2, LMF1, LRFN5, LRP1B, LRRC1, LRRTM4, LUC7L3, MACF1, MAGEC3, MAOB, MAP1B, MAP2, MAPK10, MATN2, MDN1, MEF2C, MGAT4C, MID1IP1, MIDN, MLIP, MMD2, MMP16, MPHOSPH8, MRPS27, MRPS6, MT-ATP6, MT-ND1, MT-ND3, MT-ND4, MT-ND4L, MT-ND5, MT2A, MT3, MYL6, MYO6, MYO9B, NALF1, NAV2, NAV3, NCAM2, NEK10, NELL2, NHSL1, NIBAN1, NKAIN3, NKTR, NPAS2, NRCAM, NRG1, NRG3, NRGN, NRXN1, NUDT4, OPCML, OXR1, P4HA1, PAPLN, PARD3B, PCDH11Y, PCDH7, PCLO, PDCD7, PDE1A, PFKFB3, PFKP, PIEZO2, PLCB1, PLD3, PLEKHA5, PLP1, PLPP1, PLSCR1, PNN, POLR2F, PPP2R2B, PRKCA, PRP4K, PRPF38B, PRRC2C, PSD3, PTMA, PTPRK, PTPRM, QDPR, RAB7A, RALGAPA2, RALYL, RANBP3L, RASGEF1C, RASSF8, RBFOX1, RBM25, RGS7, RHOBTB1, RIMS1, RIMS2, RNPC3, ROBO2, RORA, RPL10, RPL21, RPLP1, RTTN, SAMD4A, SAT1, SCD, SCN2A, SDCBP, SDK1, SEL1L3, SELENOP, SEMA3E, SESN3, SGCD, SGCZ, SH3RF1, SHISA6, SLC11A2, SLC14A1, SLC1A2, SLC24A2, SLC38A2, SLC4A10, SLC4A4, SLC4A7, SLC5A3, SLC8A1, SLCO1C1, SNAP25, SNTG1, SOCS6, SPARCL1, SPP1, SRRM1, SRSF11, ST3GAL6, ST6GALNAC3, STXBP5L, SYNE1, SYT1, SYT14, TAFA1, TAFA2, TANC2, TARBP1, TENM2, TENM3, TFDP2, THRB, TIAM1, TIMM23B, TIMP1, TLE4, TLN2, TMEM132C, TMEM178B, TMPRSS5, TNC, TNFSF13B, TPST1, TPT1, TRPC6, TRPM2, TSHZ2, TSPAN7, TTC3, TXNIP, UACA, VSNL1, VWA8, WDR49, XKR6, ZC2HC1A, ZFYVE28, ZNF365, ZNF804A
Column: 13073_2025_1519_MOESM1_ESM.xlsx-Table_S5_AD_DEG-Table_S5_List_of_DEGs_across_8_major_cell_types_in_AD

Genes (11): ACTN1, ADCY8, LINGO2, MCTP1, NTRK2, RELN, RIMS2, SHISA6, SIPA1L1, SLC24A2, SLC6A1
Column: 13073_2025_1519_MOESM1_ESM.xlsx-Table_S6_DLB_DEG-Unnamed_0

Genes (1813): AAK1, ABCA1, ABCA10, ABCA2, ABHD5, ABI3BP, ABL2, ABLIM1, ABR, ABTB2, ABTB3, ACADVL, ACTB, ACTG1, ACTN1, ACTN2, ACTR2, ADAM12, ADAM23, ADAMTS16, ADAMTS17, ADAMTS18, ADAMTS19, ADAMTS2, ADAMTS3, ADAMTS6, ADAMTS9, ADAMTSL1, ADAMTSL2, ADAMTSL3, ADARB2, ADCY1, ADCY2, ADCY5, ADCY8, ADCYAP1R1, ADD3, ADGRL3, ADGRV1, ADHFE1, ADK, ADRA1A, ADRA1B, AEBP1, AEBP2, AFAP1, AFDN, AFF2, AFF3, AGAP1, AGBL1, AGBL4, AGPAT5, AHCYL2, AHI1, AIG1, AK5, AKAP13, AKAP6, AKAP9, ALCAM, ALDH3A2, ALK, ALOX5AP, ALPK1, AMD1, AMOTL1, AMPH, ANGPT1, ANK1, ANK3, ANKDD1A, ANKFN1, ANKH, ANKRD11, ANKRD12, ANKRD18A, ANKRD29, ANKRD30BL, ANKRD33B, ANKRD34B, ANKRD36, ANKRD36B, ANKRD36C, ANKRD44, ANKRD6, ANKS1A, ANKS1B, ANO3, ANO4, ANO6, ANXA1, ANXA2, ANXA5, AOAH, APBA2, APLP1, APLP2, APOC1, APOE, APP, ARAP2, ARF1, ARF4, ARGLU1, ARHGAP12, ARHGAP15, ARHGAP23, ARHGAP24, ARHGAP26, ARHGAP28, ARHGAP32, ARHGAP4, ARHGAP42, ARHGAP5, ARHGEF4, ARID5B, ARL15, ARL4C, ARL6IP1, ARMC3, ARMC9, ARNT2, ARPP19, ARPP21, ASAP1, ASCC3, ASIC2, ASPA, ASTN2, ASXL3, ATCAY, ATF3, ATF4, ATG7, ATL2, ATOSA, ATP10A, ATP1A1, ATP1A3, ATP1B1, ATP1B2, ATP1B3, ATP2B1, ATP2B2, ATP5F1E, ATP6V1B2, ATP8A1, ATP8A2, ATRNL1, ATRX, B2M, B3GALT5, B3GAT2, B3GLCT, B4GALT5, BAALC, BACE1, BACH1, BACH2, BAIAP2, BAZ2B, BBX, BCL11A, BCL11B, BCL2, BDNF, BDP1, BEX1, BEX3, BICC1, BICD1, BMAL2, BMERB1, BMPER, BNIP3L, BOD1L1, BPTF, BRD2, BRI3, BRINP1, BRINP2, BRINP3, BRSK1, BSG, BST2, BTBD10, BTBD8, BTBD9, BTG1, BZW1, C11orf96, C1QB, C1QC, C1orf115, C1orf21, C3, C4orf50, C6orf141, C8orf34, CA12, CA2, CA8, CABLES1, CACHD1, CACNA1A, CACNA1D, CACNA1E, CACNA2D1, CACNA2D3, CACNB2, CACNG2, CACNG5, CADM1, CADM2, CADPS, CADPS2, CALB1, CALB2, CALD1, CALM1, CALM3, CALN1, CALY, CAMK1D, CAMK2A, CAMK2B, CAMK2D, CAMK2G, CAMK2N1, CAMK4, CAMKMT, CAMTA1, CAPZB, CARMIL1, CARNMT1, CARNS1, CCBE1, CCDC136, CCDC3, CCDC30, CCDC6, CCDC7, CCDC85A, CCDC88A, CCDC88C, CCK, CCND2, CCNG2, CCNH, CCNI, CCNY, CCSER1, CD163, CD22, CD226, CD44, CD55, CD63, CD68, CD81, CDC40, CDC42BPB, CDH10, CDH11, CDH12, CDH13, CDH18, CDH19, CDH2, CDH20, CDH4, CDH6, CDH8, CDIN1, CDK17, CDK18, CDK19, CDK2AP2, CDK6, CDKL1, CDKN1A, CDKN1C, CDR2, CDV3, CDYL2, CEBPD, CELF2, CEMIP, CEMIP2, CEP126, CEP290, CERCAM, CFAP221, CFAP44, CFAP47, CFAP54, CFAP61, CFL1, CFLAR, CGGBP1, CHD1, CHD5, CHD6, CHI3L1, CHL1, CHN1, CHORDC1, CHRM2, CHRM3, CHRNA7, CHST11, CHSY3, CIRBP, CIT, CKB, CLASP2, CLDN10, CLDND1, CLEC5A, CLIC1, CLIC4, CLK1, CLSTN1, CLSTN2, CLU, CLVS1, CMIP, CNKSR2, CNN3, CNOT2, CNR1, CNST, CNTN1, CNTN4, CNTN5, CNTN6, CNTNAP2, CNTNAP3B, CNTNAP4, CNTNAP5, COBLL1, COCH, COL11A1, COL12A1, COL19A1, COL21A1, COL24A1, COL25A1, COL26A1, COL27A1, COL5A2, COLEC12, COLGALT2, CORO1C, CPEB2, CPEB4, CPLANE1, CPM, CPNE4, CPNE5, CPNE8, CRACD, CRACDL, CRADD, CRB1, CREBRF, CREG2, CRTAC1, CRY1, CRYAB, CRYBG3, CRYM, CSF1R, CSF2RA, CSF3R, CSGALNACT1, CSMD1, CSMD3, CSNK1A1, CTNNA2, CTNNA3, CTNND2, CTR9, CTSD, CTSL, CTTNBP2, CUEDC1, CUX1, CUX2, CXCL14, CYFIP1, CYLD, CYP46A1, CYP7B1, DAAM1, DAB1, DACH1, DACH2, DAPK1, DAPK2, DBI, DCAF6, DCC, DCDC1, DDIT3, DDIT4, DDX24, DDX39A, DDX3X, DDX5, DDX60L, DEK, DENND2A, DENND2B, DENND3, DGKB, DGKD, DGKG, DGKH, DGKI, DGKZ, DHCR24, DIAPH2, DIO2, DIPK2A, DIXDC1, DKK3, DLC1, DLG1, DLG2, DLGAP1, DLGAP2, DMD, DNAAF9, DNAH6, DNAI4, DNAJA1, DNAJB1, DNAJB6, DNER, DNM1, DNM2, DNM3, DNMT3A, DOCK10, DOCK11, DOCK3, DOCK4, DOCK5, DOCK9, DOK6, DPH6, DPP10, DPP6, DPY19L3, DPYD, DPYSL2, DPYSL3, DPYSL5, DRC11, DRD1, DRD2, DSCAM, DSCAML1, DST, DTNA, DTNB, DTNBP1, DYNC1I1, DYNC2I1, DYNLL1, DYRK1A, E2F3, EBF1, ECPAS, EDIL3, EDNRB, EEF1A1, EEF2K, EFEMP1, EFR3A, EGLN3, EIF1, EIF1B, EIF2AK3, EIF2B3, EIF4G2, EIF5, ELAVL2, ELAVL3, ELAVL4, ELF1, ELL2, ELMOD1, EML1, EML4, EML6, EMP1, ENAH, ENC1, ENOSF1, ENOX1, ENTREP2, EPB41, EPB41L1, EPB41L2, EPB41L3, EPB41L4A, EPB41L5, EPHA3, EPHA5, EPHA6, EPHA7, EPHB1, EPHX4, EPN2, EPS8, EPSTI1, ERBB4, ERBIN, ERC2, ERICH1, ERO1B, ERRFI1, ESRRG, ETV5, ETV6, EVA1C, EXT1, EYA1, EYA4, EYS, EZH2, FA2H, FAIM2, FAM110B, FAM13A, FAM168A, FAM171A1, FAM171B, FAM177B, FAM228B, FARP1, FARS2, FAT3, FAT4, FAU, FBN1, FBXL7, FBXO32, FBXO34, FBXW7, FCER1G, FCGBP, FCHSD2, FGD2, FGF12, FGF13, FGF14, FGFR1, FGFR2, FHOD3, FIG4, FIGN, FKBP5, FLRT2, FMN1, FMNL2, FNBP1, FNBP1L, FNDC3B, FOCAD, FOS, FOXN2, FOXN3, FOXO1, FOXO3, FOXP1, FOXP2, FRAS1, FREM1, FREM2, FRMD3, FRMD4A, FRMD4B, FRMD5, FRMPD2, FSD1L, FSTL4, FSTL5, FTCDNL1, FTH1, FTL, FUT8, FUT9, FXYD6, GAB1, GAB2, GABBR2, GABPB2, GABRA1, GABRA2, GABRA4, GABRA5, GABRB1, GABRB2, GABRB3, GABRG3, GAD1, GADD45B, GADD45G, GAK, GALNT13, GALNT14, GALNT17, GALNT2, GALNT8, GALNTL6, GAP43, GAPDH, GAREM1, GARNL3, GAS7, GBE1, GFRA1, GINS3, GLCCI1, GLDN, GLIS3, GLRA2, GLRA3, GLUL, GMDS, GNAI1, GNAL, GNAO1, GNAS, GNB4, GNG2, GNG7, GOLGA8A, GOLGA8B, GOLIM4, GPC5, GPC6, GPI, GPM6A, GPM6B, GPNMB, GPR149, GPR158, GPR75-ASB3, GPR88, GPRIN3, GREB1L, GRIA1, GRIA2, GRIA3, GRIA4, GRID2, GRIK1, GRIK2, GRIK3, GRIN2A, GRIN2D, GRIN3A, GRIP1, GRIP2, GRK3, GRK5, GRM1, GRM3, GRM5, GRM7, GRM8, GRN, GSG1L, GSN, GTF2F2, GUCY1A1, GUCY1A2, GULP1, H2AX, H2AZ1, H3-3A, H3-3B, HBP1, HCN1, HDAC9, HDLBP, HEATR5B, HECW1, HEPACAM, HERC2, HERC4, HERPUD1, HEXIM1, HFM1, HGF, HIVEP1, HIVEP3, HLA-B, HLA-C, HLA-DRA, HNRNPC, HNRNPH1, HNRNPH3, HNRNPU, HOMER1, HOPX, HPCAL1, HPSE2, HRH1, HRH2, HS3ST4, HS3ST5, HS6ST1, HS6ST2, HS6ST3, HSD17B4, HSP90AA1, HSP90AB1, HSP90B1, HSPA1A, HSPA1B, HSPA2, HSPA5, HSPA8, HSPB1, HSPB8, HSPH1, HTR2C, HTR4, HYCC1, HYDIN, IARS1, IDS, IER2, IFI44, IFI44L, IFI6, IFITM3, IFRD1, IGF1, IGF1R, IGFBP7, IGSF21, IKZF2, IL1RAPL1, IL1RAPL2, IL4R, ILF2, INPP4B, INPP5A, INPP5D, INSR, INTS10, INTS6, IPCEF1, IQCJ-SCHIP1, IQGAP2, IRAK1BP1, IRS2, ISG15, ITGA8, ITGA9, ITGAV, ITGB8, ITPK1, ITPR1, ITPR2, IVNS1ABP, JAK3, JAKMIP1, JAKMIP3, JAM3, JCAD, JPH1, JUN, JUNB, KALRN, KANK1, KANK4, KANSL1L, KAZN, KBTBD12, KCNAB2, KCNB2, KCNC1, KCNC2, KCND2, KCNE4, KCNH4, KCNH5, KCNH7, KCNIP1, KCNIP2, KCNIP4, KCNJ3, KCNJ6, KCNK1, KCNK2, KCNMA1, KCNN2, KCNN3, KCNQ3, KCNQ5, KCNT2, KCTD1, KCTD16, KCTD8, KHDRBS2, KHDRBS3, KIAA1217, KIF26B, KIRREL3, KIT, KLC1, KLF12, KLHL1, KLHL13, KLHL2, KLHL21, KLHL24, KLHL32, KLHL4, KLHL5, KNOP1, L3MBTL4, LAMA2, LAMA3, LAMA4, LAMB1, LAMP2, LAMP5, LANCL1, LAPTM5, LARGE1, LARP1, LCORL, LDB2, LDB3, LDLRAD4, LHFPL2, LHFPL3, LHFPL6, LIFR, LIMA1, LIMCH1, LINGO2, LMF1, LMO3, LMO7, LMTK1, LNX1, LONRF2, LPAR1, LPL, LPP, LRAT, LRBA, LRFN2, LRFN5, LRMDA, LRP12, LRP1B, LRP8, LRRC28, LRRC39, LRRC3B, LRRC49, LRRC4C, LRRC7, LRRC8B, LRRFIP1, LRRFIP2, LRRIQ1, LRRK1, LRRK2, LRRN1, LRRTM3, LRRTM4, LSAMP, LSMEM1, LTBP1, LUC7L3, LUZP2, LY6E, LYN, LYPD6, LYPD6B, MACF1, MACROD2, MAF, MAFF, MAGI1, MAGI2, MAGI3, MAML2, MAN1A1, MAN2A1, MAOB, MAP1B, MAP1LC3B, MAP2, MAP3K5, MAP4K4, MAP7, MAPK4, MAST1, MAST2, MAST4, MAT2A, MBNL1, MBNL2, MBOAT2, MBP, MCC, MCF2L, MCF2L2, MCL1, MCTP1, MCTP2, MDH1, MDN1, MECOM, MED12L, MEF2C, MEIS2, MERTK, MFN1, MGAT4C, MGAT5, MGLL, MGST1, MICAL2, MICAL3, MICU2, MITF, MKLN1, MKNK1, MLIP, MLLT3, MMD2, MME, MMP16, MOB3B, MOBP, MOG, MORF4L2, MOXD1, MPDZ, MPHOSPH8, MPPED1, MPPED2, MRAS, MRC1, MRPS6, MRTFB, MSI2, MSMO1, MSR1, MSRA, MT-CO1, MT-CO2, MT-CO3, MT-ND3, MT-ND4, MT-ND5, MT1E, MT1F, MT1G, MT1H, MT1M, MT1X, MT2A, MT3, MTCL1, MTHFD1L, MTSS1, MX1, MYL6, MYLIP, MYO16, MYO18A, MYO1B, MYO1E, MYO1F, MYO3A, MYO5A, MYO5B, MYO6, MYO9A, MYO9B, MYRF, MYRIP, NAA50, NACA, NALF1, NAMPT, NAP1L3, NAPB, NAPEPLD, NASP, NAV1, NAV2, NAV3, NBEA, NBEAL1, NCALD, NCAM1, NCAM2, NCAN, NCDN, NCK2, NDE1, NDST3, NEBL, NECAB1, NEDD4L, NEK11, NELL1, NELL2, NEMF, NETO2, NFASC, NFATC2, NFIA, NFIB, NFIX, NFKBIA, NGEF, NHS, NHSL1, NHSL2, NIN, NIPAL2, NKAIN2, NKAIN3, NKTR, NLGN1, NMD3, NNAT, NNT, NOL4, NOP56, NOS1AP, NOVA1, NPAS2, NPAS3, NPC2, NPEPPS, NPIPB5, NPM1, NPTX2, NPTXR, NR2F1, NR2F2, NR3C2, NR4A2, NRG1, NRG3, NRGN, NRIP3, NRP1, NRP2, NRXN1, NRXN3, NT5DC1, NTM, NTN4, NTNG1, NTNG2, NTRK2, NTRK3, NUAK1, NUCLEOLIN, NUFIP2, NUPR1, NWD2, NXF1, NXPH1, NXPH2, OAZ1, OBSCN, OLFM1, ONECUT2, OPCML, OPRM1, OSBPL10, OSBPL1A, OSBPL3, OSBPL8, OSER1, OTUD7A, OVCH1, OXR1, PABPC1, PACRG, PADI2, PAK3, PALD1, PALLD, PAM, PAMR1, PAPOLA, PAPSS1, PAQR3, PARD3, PARD3B, PARM1, PARP8, PAWR, PBX3, PCBP3, PCDH10, PCDH11X, PCDH11Y, PCDH15, PCDH17, PCDH19, PCDH7, PCDH9, PCGF5, PCLO, PCP4, PCSK1N, PCSK5, PCSK6, PDCD7, PDE10A, PDE1A, PDE1B, PDE1C, PDE3A, PDE3B, PDE4B, PDE4D, PDE7B, PDGFC, PDIA6, PDK4, PDLIM5, PDXDC1, PDZD2, PDZRN3, PDZRN4, PEAK1, PEBP1, PELI1, PENK, PEX5L, PFKFB3, PFKP, PFN1, PGAP1, PHACTR1, PHACTR2, PHACTR3, PHKA1, PHLDB1, PHLPP1, PHYHIP, PHYHIPL, PID1, PIEZO2, PIK3C2B, PIK3R1, PIM3, PIP4K2A, PIP5K1B, PITPNC1, PKIA, PKIG, PKM, PKNOX2, PKP2, PKP4, PLA2G4C, PLCB1, PLCB4, PLCE1, PLCG2, PLCH1, PLCL1, PLCL2, PLCXD3, PLD3, PLD5, PLEKHA5, PLEKHA6, PLOD2, PLP1, PLPPR1, PLS3, PLSCR4, PLXDC2, PLXNA4, PMP2, PNISR, PNMA2, PNN, PNPLA8, PODXL2, POLN, POLR2F, PON2, POU2F2, POU3F3, PPA1, PPARG, PPFIA2, PPFIBP1, PPM1E, PPM1H, PPM1K, PPM1L, PPP1R15A, PPP1R16B, PPP1R1B, PPP1R9A, PPP2R1A, PPP2R2A, PPP2R2B, PPP2R2C, PPP3CA, PPP4R4, PPP6R2, PRAG1, PRAM1, PRB2, PRDM11, PRDX1, PRELID2, PREPL, PREX2, PRICKLE2, PRKAG2, PRKAR1A, PRKAR1B, PRKAR2A, PRKAR2B, PRKCA, PRKCB, PRKCE, PRKCH, PRKG1, PRLR, PRNP, PROX1, PRPF38B, PRRC2C, PRUNE2, PSD3, PSME2, PSME4, PTBP1, PTBP3, PTCH1, PTCHD4, PTH2R, PTK2B, PTMA, PTMS, PTN, PTPDC1, PTPN13, PTPN14, PTPN2, PTPN5, PTPRD, PTPRE, PTPRJ, PTPRM, PTPRN2, PTPRO, PTPRQ, PTPRS, PTPRT, PTPRZ1, QDPR, QKI, QTMAN, R3HDM1, RAB21, RAB30, RAB3C, RAB3IP, RAB6B, RAB7A, RALGPS1, RALYL, RAN, RANBP17, RAP1GAP, RAP1GAP2, RAPGEF2, RAPGEF5, RARB, RASA1, RASAL2, RASGEF1B, RASGEF1C, RASGRF1, RASGRF2, RASGRP1, RASGRP3, RASSF8, RBFOX1, RBM20, RBM25, RBM26, RBM8A, RBMS1, RBMS3, RBPMS, RCAN2, RELCH, RELN, RERG, RETREG1, REV3L, RFX3, RGS12, RGS17, RGS20, RGS4, RGS6, RGS7, RGS9, RHBDF2, RHBDL3, RIC8B, RIMBP2, RIMS1, RIMS2, RIT2, RNASET2, RNF130, RNF144A, RNF150, RNF152, RNF157, RNF182, RNF213, RNF220, RNF24, RNPC3, ROBO1, ROBO2, ROCK2, ROR1, RORA, RORB, RPH3A, RPL10, RPL11, RPL13, RPL13A, RPL15, RPL19, RPL21, RPL28, RPL35, RPL41, RPL8, RPLP1, RPLP2, RPS12, RPS15, RPS19, RPS2, RPS24, RPS27, RPS28, RPS6, RPS6KA5, RPS6KA6, RPS6KC1, RPS7, RSAD2, RSPO2, RTTN, RUFY2, RUNX1, RUNX1T1, RUNX2, RXFP1, RYBP, RYR2, RYR3, S100A10, S100A11, S100A6, S100PBP, SAMD3, SAMD4A, SAMD4B, SAMD5, SAMSN1, SAP18, SASH1, SAT1, SATB1, SATB2, SCAMP5, SCAPER, SCARB1, SCG3, SCIN, SCN1A, SCN2A, SCN3A, SCN7A, SDK1, SEC14L1, SEC14L5, SEL1L3, SELENOP, SEM1, SEMA3A, SEMA3B, SEMA3E, SEMA4D, SEMA6D, SERF2, SERINC1, SERINC5, SERPINB9, SERPINI1, SERPINI2, SESN1, SESN3, SET, SETBP1, SEZ6L, SF3B2, SFMBT2, SGCD, SGCZ, SGIP1, SGK1, SGK3, SGMS1, SGPP2, SH3BGRL2, SH3BGRL3, SH3GL2, SH3GL3, SH3PXD2A, SH3RF2, SH3RF3, SHISA6, SHROOM3, SHTN1, SIDT1, SIK3, SIPA1L1, SIPA1L2, SIPA1L3, SIRT1, SLC11A1, SLC12A2, SLC12A5, SLC12A8, SLC13A3, SLC16A10, SLC1A2, SLC1A3, SLC20A1, SLC22A10, SLC22A15, SLC24A2, SLC24A3, SLC25A12, SLC25A48, SLC26A4, SLC27A1, SLC30A4, SLC35F1, SLC35F3, SLC38A1, SLC38A11, SLC38A2, SLC38A6, SLC39A10, SLC39A12, SLC3A2, SLC44A1, SLC44A5, SLC4A10, SLC4A4, SLC4A8, SLC5A11, SLC5A3, SLC6A1, SLC6A11, SLC6A15, SLC6A6, SLC7A2, SLC8A1, SLC9A6, SLC9A7, SLC9A9, SLCO2B1, SLCO3A1, SLF2, SLIT2, SLIT3, SLITRK4, SMAD1, SMAD3, SMARCA2, SMPD3, SNAP25, SNAP91, SNCA, SNCAIP, SNED1, SNRPN, SNTB1, SNTG1, SNTG2, SNX29, SNX9, SOBP, SOCS6, SOD1, SOD2, SON, SORBS1, SORBS2, SORCS1, SORCS2, SORCS3, SORL1, SOX5, SOX6, SP100, SP3, SPAG16, SPARC, SPARCL1, SPART, SPATA13, SPATA6, SPATS2L, SPECC1, SPHKAP, SPIRE1, SPOCK1, SPOCK2, SPOCK3, SPON1, SPP1, SPTAN1, SQSTM1, SRCIN1, SREBF2, SRGAP1, SRGAP3, SRRM1, SRRM2, SRRM4, SRSF1, SRSF2, SRSF3, SRSF5, SRSF7, SSBP2, ST18, ST6GAL1, ST6GALNAC3, ST6GALNAC5, ST8SIA5, STARD13, STAT1, STAT4, STK32A, STK32B, STK39, STMN1, STOM, STOX1, STPG2, STRIP2, STRN, STT3B, STXBP1, STXBP5, STXBP5L, STXBP6, SUCO, SULF1, SUMF1, SV2A, SV2C, SVEP1, SWAP70, SYBU, SYN2, SYN3, SYNDIG1, SYNDIG1L, SYNE1, SYNPO2, SYNPR, SYT1, SYT17, SYTL2, SYTL4, TAC1, TAF1D, TAFA1, TAFA2, TAFA4, TAFA5, TAGLN, TANC2, TBC1D14, TBC1D15, TBC1D22A, TBC1D8, TBL1X, TBXAS1, TCAF1, TCERG1L, TCF4, TEAD1, TECPR2, TENM1, TENM2, TENM3, TENM4, TERF2IP, TESC, TESPA1, TEX2, TFEC, TGFB2, THEMIS, THRB, THSD4, THSD7A, THSD7B, TIAM1, TIMM23B, TIMP1, TIMP2, TIPARP, TJP1, TLE4, TLL1, TLN2, TLR2, TMBIM6, TMEFF2, TMEM108, TMEM131L, TMEM132B, TMEM132C, TMEM132D, TMEM144, TMEM156, TMEM163, TMEM178A, TMEM184B, TMEM232, TMEM65, TMOD1, TMSB10, TMSB4X, TMTC1, TMTC2, TNC, TNFSF13B, TNIK, TNR, TNRC18, TNS3, TOB1, TOMM20, TOMM70, TOP6BL, TOX, TOX2, TOX3, TP53TG5, TPD52L1, TPM2, TPRG1, TPT1, TRA2B, TRAF3, TRAK2, TRERF1, TRHDE, TRIM28, TRIO, TRMT9B, TRPC4, TRPC5, TRPS1, TSC22D2, TSGA10, TSHZ2, TSHZ3, TSPAN5, TTC3, TTLL7, TTN, TUBA1B, TUBB4B, TULP4, TUSC3, TXN, TXNIP, TYROBP, UACA, UBASH3B, UBB, UBC, UBE2D3, UBE2E3, UBE2S, UBQLN1, UCHL1, UGGT2, UNC13A, UNC13B, UNC13C, UNC5C, UNC5D, UPF3A, USP11, USP13, USP25, USP53, UTRN, VAMP2, VAPA, VAT1L, VAV2, VAV3, VCAN, VIM, VPS13A, VSNL1, VSTM2A, VSTM2B, VSTM2L, VWC2, VWC2L, WAC, WASF1, WASF3, WDR17, WDR49, WIPF3, WLS, WNT2B, WSB1, WTAP, WWC2, WWOX, WWTR1, XKR4, XKR6, XYLT1, YBX1, YPEL1, YPEL3, YTHDF3, YWHAG, YWHAH, YWHAQ, ZBBX, ZBTB16, ZBTB18, ZBTB20, ZC3H12C, ZC3HAV1, ZEB1, ZEB2, ZFAND5, ZFHX3, ZFHX4, ZFP36L1, ZFP36L2, ZFPM2, ZKSCAN1, ZMAT1, ZMAT4, ZNF189, ZNF207, ZNF208, ZNF365, ZNF385B, ZNF385D, ZNF462, ZNF521, ZNF536, ZNF608, ZNF706, ZNF780B, ZNF804A, ZNF804B, ZNF83, ZNF831, ZNRF3, ZRANB3, ZSWIM6
Column: 13073_2025_1519_MOESM1_ESM.xlsx-Table_S6_DLB_DEG-Table_S6_DEGs_across_8_major_cell_types_in_DLB

Genes (1334): ABCA1, ABCA10, ABHD3, ABI3BP, ABLIM1, ABLIM2, ABTB2, ABTB3, ACSS1, ACTA2, ACTN1, ACTN2, ADAM23, ADAMTS17, ADAMTS19, ADAMTS3, ADAMTS6, ADAMTSL3, ADARB2, ADCY2, ADCY5, ADCY8, ADCY9, ADCYAP1R1, ADGRB3, ADGRG1, ADGRL3, ADHFE1, ADIRF, ADK, ADRA1A, ADRA1B, AEBP1, AEBP2, AFAP1, AFF2, AFF3, AFMID, AGBL1, AGBL4, AGPAT4, AHI1, AIG1, AKAP13, AKAP9, ALCAM, ALDH1A1, ALDH3A2, ALK, AMOTL1, AMZ1, ANAPC16, ANGPT1, ANGPTL4, ANK1, ANK2, ANKDD1A, ANKFN1, ANKRD18A, ANKRD29, ANKRD33B, ANKRD34B, ANKRD36, ANKRD36B, ANKRD36C, ANKRD44, ANKRD6, ANKS1B, ANLN, ANO3, ANO4, ANOS1, ANTXR2, APBA2, APOE, APP, ARAP2, ARFGEF1, ARHGAP10, ARHGAP12, ARHGAP24, ARHGAP28, ARHGAP31, ARHGAP32, ARHGAP4, ARHGAP42, ARHGAP5, ARHGEF4, ARID5B, ARL17A, ARL17B, ARL4C, ARL6IP1, ARMC9, ARMH1, ARPP19, ARPP21, ASB18, ASIC2, ASPA, ASPHD2, ASPNAT, ASTN2, ASXL3, ATCAY, ATF7IP, ATL1, ATL2, ATOSA, ATP1A3, ATP1B1, ATP1B2, ATP1B3, ATP2B1, ATP5F1E, ATP8A1, ATRNL1, B2M, B3GALT5, B3GLCT, BAALC, BABAM2, BACH1, BACH2, BAG3, BAIAP2, BASP1, BAZ2B, BBS9, BBX, BCL2, BDP1, BICC1, BICD1, BNC2, BNIP3L, BOD1L1, BRINP1, BRINP2, BTBD10, BTBD9, BTG1, C10orf90, C1QB, C1orf21, C4orf50, C8orf34, CA12, CA2, CA8, CAB39L, CABLES1, CACHD1, CACNA1E, CACNA2D3, CACNB2, CACNB4, CACNG2, CADM1, CADM2, CADPS, CALB2, CALCRL, CALM1, CALN1, CALY, CAMK1D, CAMK2D, CAMK2G, CAMK2N1, CAMK4, CAMKMT, CAMTA1, CAPZA2, CARMIL1, CARNMT1, CARNS1, CC2D2B, CCDC3, CCDC6, CCDC7, CCDC85A, CCDC88A, CCDC88C, CCK, CCNG2, CCNH, CCNY, CCSER1, CD14, CD226, CD44, CD74, CD81, CD83, CD9, CDC14B, CDC40, CDH10, CDH11, CDH13, CDH18, CDH20, CDH6, CDH9, CDIN1, CDK17, CDK19, CDK6, CDKL5, CDR2, CDYL2, CELF2, CEP126, CEP290, CERCAM, CFAP54, CHD5, CHI3L1, CHL1, CHN1, CHORDC1, CHRM3, CHRNA7, CHST15, CHSY1, CIRBP, CIT, CKB, CLASP2, CLCN4, CLIP4, CLSTN1, CLSTN2, CLU, CLVS1, CMIP, CNDP1, CNKSR2, CNKSR3, CNTN1, CNTN3, CNTN5, CNTN6, CNTNAP2, CNTNAP4, CNTNAP5, COCH, COL12A1, COL16A1, COL21A1, COL25A1, COL27A1, COLGALT2, COX4I1, CPEB2, CPEB4, CPNE5, CPQ, CPVL, CRACD, CRACDL, CRB1, CREG2, CRTC3, CRYAB, CRYBG3, CSGALNACT1, CSMD1, CSMD3, CTNNA1, CTNNA2, CTNNA3, CTNND2, CTSC, CTSS, CTTNBP2, CXCL14, CXXC4, CYP46A1, CYP7B1, DAAM1, DAB1, DACH1, DAPK2, DBI, DCC, DCLK1, DDX46, DENND2A, DGKB, DGKD, DGKG, DGKH, DGKI, DIAPH2, DIO2, DKK3, DLC1, DLG1, DLG2, DLGAP1, DLGAP2, DMD, DNAH14, DNAH6, DNAJA1, DNAJB1, DNAJB2, DNER, DNM1, DNM3, DNMT3A, DOCK1, DOCK10, DOCK3, DOCK7, DOCK9, DPH6, DPP10, DPYD, DPYSL5, DRC11, DRD1, DRD2, DSCAM, DST, DTNBP1, DUSP1, DYNC1H1, EAF2, ECPAS, EEF2K, EFEMP1, EFNA5, EFR3A, EGFR, EGLN1, EIF2B3, ELAVL2, ELAVL4, ELL2, ELMOD1, EML1, EML4, ENAH, ENOSF1, EPB41, EPB41L2, EPB41L4A, EPB41L5, EPHA5, EPHA6, EPHA7, EPHB1, EPHX4, EPN2, EPS8, ERBB4, ERBIN, ERC2, ESRRG, ETV5, EVI2A, EXT1, EYA1, EYA4, EYS, F3, FAIM2, FAM110B, FAM135B, FAM13A, FAM171A1, FAM228B, FAM81A, FANCC, FARP1, FARS2, FAT3, FAT4, FBXL7, FCGBP, FCGR2A, FCHSD2, FGD4, FGF12, FGF13, FGF14, FGFR3, FGL1, FHOD3, FIGN, FKBP5, FLNA, FLNB, FLRT2, FMN1, FNBP1L, FOCAD, FOS, FOXN3, FOXO1, FOXP1, FOXP2, FRAS1, FREM1, FREM2, FRMD3, FRMD4A, FRMD4B, FRRS1, FRS2, FSTL4, FSTL5, FTH1, FTL, FUT9, FXR1, FXYD6, FYB1, GAB1, GAB2, GABBR2, GABRA1, GABRA5, GABRB2, GABRB3, GABRG3, GAD1, GAK, GALNTL6, GAPDH, GAREM1, GARNL3, GBE1, GCC2, GFRA1, GINS3, GK, GLCCI1, GLDN, GLRA2, GLUL, GNAI1, GNAL, GNAS, GNG2, GNG7, GOLGA8A, GOLGB1, GPC4, GPC5, GPC6, GPM6A, GPR149, GPR158, GPR37L1, GPR63, GPR88, GPRC5B, GPRIN3, GRIA2, GRIA3, GRIA4, GRID2, GRIK1, GRIK2, GRIK3, GRIN2A, GRIN2D, GRIN3A, GRIP2, GRK3, GRM1, GRM3, GRM5, GRM7, GRM8, GSG1L, GUCY1A1, GUCY1A2, HCN1, HDAC8, HDAC9, HELZ, HEPACAM, HFM1, HIF1A, HIF3A, HILPDA, HIPK2, HIPK3, HIVEP1, HIVEP3, HLA-DRA, HLA-DRB1, HMOX1, HOMER1, HP1BP3, HPCA, HPGDS, HPSE2, HRH2, HS3ST5, HS6ST3, HSD17B12, HSD17B4, HSP90AA1, HSP90AB1, HSPA1A, HSPA1B, HSPA8, HSPB1, HSPB8, HSPE1, HSPH1, HTR2C, HTR4, HYDIN, ID3, IDS, IFRD1, IGF1, IGF1R, IGSF21, IKZF2, IL1RAPL1, INPP4B, INPP5A, INSR, INTS6, INTU, IQCJ-SCHIP1, IQGAP2, IRAK1BP1, IRS2, ITGA8, ITGA9, ITGAV, ITGB4, ITGB8, ITPK1, ITPKB, ITPR1, ITPR2, IVNS1ABP, JAKMIP1, JAKMIP2, JCAD, JPH1, JUN, KALRN, KANK1, KAZN, KCNA1, KCNAB1, KCNC1, KCNC2, KCND2, KCNH4, KCNH7, KCNIP1, KCNIP4, KCNJ3, KCNJ6, KCNK1, KCNK2, KCNMA1, KCNMB4, KCNN2, KCNN3, KCNQ3, KCNQ5, KCNT2, KCTD1, KCTD12, KCTD16, KCTD8, KDM3A, KHDRBS2, KHDRBS3, KIAA1217, KIF26B, KIF3A, KIF5C, KIT, KLC1, KLF12, KLHL13, KLHL2, KLHL24, KLHL32, KLHL5, KLHL6, KNOP1, KTN1, L3MBTL4, LAMA2, LAMA3, LAMB1, LAMP2, LARP1, LCOR, LCORL, LCP1, LDB2, LDB3, LDLRAD3, LDLRAD4, LENG8, LHFPL3, LIFR, LIMA1, LIMCH1, LIN28B, LINGO2, LMBRD1, LMF1, LMO3, LMO7, LMOD1, LMTK1, LONRF2, LOXHD1, LPL, LPP, LRBA, LRFN2, LRFN5, LRMDA, LRP12, LRP1B, LRP4, LRRC1, LRRC3B, LRRC49, LRRC4C, LRRC7, LRRC8B, LRRFIP1, LRRFIP2, LRRK2, LRRN1, LRRTM3, LRRTM4, LSAMP, LUC7L, LUC7L3, LUZP2, LYPD6, LYPD6B, MACROD2, MAF, MAGI1, MAGI2, MAGI3, MALT1, MAML2, MAN1A1, MAN2A1, MAOB, MAP1B, MAP2, MAP3K2, MAP3K5, MAP4K4, MAPK1, MAPK10, MAPK4, MAST1, MAST2, MAST4, MBNL1, MBNL2, MBOAT2, MBP, MCAM, MCC, MCTP1, MDN1, ME3, MED12L, MED13L, MEF2C, MEIS2, MERTK, METRN, MFAP3L, MGAT1, MGAT4A, MGAT4C, MGAT5, MID1IP1, MITF, MLC1, MLLT3, MMD2, MME, MOB3B, MOBP, MOG, MPDZ, MPHOSPH8, MPPED1, MPPED2, MRPS6, MRTFB, MS4A14, MS4A6A, MS4A7, MSR1, MT-ATP6, MT-CO1, MT-CO2, MT-CO3, MT-CYB, MT-ND1, MT-ND2, MT-ND3, MT-ND4, MT-ND5, MT1E, MT1F, MT1G, MT1H, MT1M, MT1X, MT2A, MT3, MTERF1, MTSS1, MYH11, MYL9, MYO16, MYO3A, MYO5A, MYO5B, MYO6, MYO9B, MYRIP, NAALADL2, NALF1, NAMPT, NAP1L3, NAPB, NASP, NAV1, NAV2, NAV3, NCALD, NCAM2, NCAN, NCK2, NCKAP1, NCKAP5, NCOA7, NDRG2, NDST3, NEB, NECAB1, NEDD4L, NEGR1, NEK10, NELL1, NELL2, NEO1, NETO2, NFE2L2, NFIB, NFIX, NFKB1, NGEF, NHS, NHSL1, NIBAN1, NIN, NKAIN2, NKTR, NKX6-2, NLGN1, NOS1AP, NOVA1, NPAS2, NPAS3, NPTXR, NR2F1, NRCAM, NRG1, NRG3, NRGN, NRIP1, NRIP3, NRP1, NRXN1, NRXN3, NSG2, NT5DC1, NTM, NTN4, NTRK2, NTRK3, NUPR1, NXPH1, NXPH2, OBSCN, OLFM1, OMG, ONECUT2, OPCML, OSBPL1A, OSBPL3, OSBPL8, OTUD7A, OVCH1, OXR1, P4HA1, PACS1, PADI2, PAG1, PAK3, PALLD, PALM2AKAP2, PAMR1, PAPOLA, PAPSS1, PARD3, PARD3B, PARP8, PASK, PBX3, PCDH11X, PCDH11Y, PCDH15, PCDH19, PCDH7, PCDH9, PCLO, PCP4, PCSK1N, PCSK5, PDCD7, PDE10A, PDE1A, PDE1B, PDE3A, PDE4B, PDE4D, PDE7B, PDIA6, PDK4, PDLIM2, PDS5B, PDZD2, PDZRN3, PDZRN4, PEAK1, PEBP1, PELI1, PENK, PEX5L, PFKP, PGK1, PHACTR1, PHACTR2, PHF21A, PHYHIPL, PICALM, PID1, PIK3AP1, PIM3, PIP5K1B, PITPNC1, PKD2, PKNOX2, PKP2, PKP4, PLA2G4C, PLCB1, PLCB4, PLCE1, PLCH1, PLCL1, PLCL2, PLCXD3, PLD3, PLD5, PLEK, PLEKHA5, PLEKHA6, PLEKHA7, PLEKHH1, PLEKHH2, PLOD2, PLP1, PLS3, PLSCR1, PLXDC2, PLXNA4, PNMA2, PNN, PODXL2, POLN, POLR2F, PPA1, PPARD, PPFIA2, PPFIBP1, PPM1E, PPM1H, PPM1K, PPP1R12A, PPP1R16B, PPP1R1B, PPP1R9A, PPP2R1A, PPP2R2A, PPP2R2B, PPP2R2C, PPP3CA, PPP4R4, PRAG1, PRB2, PRELID2, PREX2, PRICKLE2, PRIM2, PRKAG2, PRKAR2A, PRKAR2B, PRKCA, PRKCB, PRKCE, PRKCH, PRKD1, PRKG1, PRLR, PRNP, PROX1, PRPF38B, PRRC2C, PRRX1, PRUNE2, PSD3, PTBP3, PTCHD4, PTGDS, PTGES3, PTK2, PTMA, PTPDC1, PTPN13, PTPN5, PTPRC, PTPRD, PTPRE, PTPRG, PTPRJ, PTPRN2, PTPRQ, PTPRS, PTPRT, PTPRZ1, QDPR, QKI, QTMAN, RAB3C, RAB40B, RALGAPA2, RALGPS1, RALYL, RANBP17, RAP1GAP, RAPGEF1, RAPGEF2, RAPGEF5, RARB, RASA1, RASAL2, RASGEF1B, RASGRF1, RASGRF2, RASGRP1, RASSF8, RBFOX1, RBM20, RBM25, RBMS1, RBMS3, RBPMS, RC3H1, RCAN2, RELCH, RELN, RERG, RETREG1, REV3L, RGS12, RGS16, RGS20, RGS6, RGS7BP, RGS9, RHOBTB1, RHOBTB3, RIC8B, RIMBP2, RIMS1, RIMS2, RIT2, RNF13, RNF130, RNF144A, RNF144B, RNF150, RNF157, RNF19A, RNF217, RNF220, RNF24, RNPC3, ROBO2, ROCK2, ROR1, RORA, RPH3A, RPL11, RPL13, RPS27, RPS6KA5, RPS6KC1, RSPO2, RTN3, RTTN, RUFY2, RYBP, RYR2, RYR3, S100A11, S100A6, S100PBP, SACS, SAMD4A, SAMD4B, SAMSN1, SCAMP5, SCAPER, SCARB1, SCIN, SCMH1, SCN2A, SCN3A, SCN4B, SCN8A, SCN9A, SDC4, SDCBP, SDK1, SEC14L5, SELENOP, SEM1, SEMA3A, SEMA3B, SEMA6D, SERINC5, SERPINB6, SESN3, SETBP1, SEZ6L, SGCD, SGCZ, SGK1, SGK3, SGMS1, SGPP2, SH3BGRL2, SH3GL2, SH3RF3, SHC3, SHISA6, SHOC1, SHTN1, SIDT1, SIK3, SIPA1L1, SIPA1L2, SLAIN1, SLC11A1, SLC12A2, SLC13A3, SLC16A10, SLC1A2, SLC1A3, SLC22A15, SLC24A2, SLC24A3, SLC25A29, SLC25A48, SLC27A1, SLC2A3, SLC30A4, SLC35F1, SLC35F3, SLC38A1, SLC38A11, SLC38A2, SLC39A11, SLC44A5, SLC4A10, SLC4A4, SLC4A7, SLC4A8, SLC5A3, SLC6A1, SLC6A11, SLC6A15, SLC8A1, SLC9A7, SLC9A9, SLCO3A1, SLF2, SLIT3, SMAD1, SMAD3, SMPD3, SNAP25, SNCA, SNCAIP, SNED1, SNRNP70, SNTG1, SNTG2, SNX19, SOBP, SOCS6, SORBS1, SORBS2, SORCS2, SOX5, SOX6, SPARC, SPARCL1, SPATA13, SPATS2L, SPHKAP, SPIRE1, SPP1, SPTBN1, SQSTM1, SRCIN1, SRGAP1, SRGAP3, SRGN, SRP14, SRRM1, SRRM4, SRSF11, SSBP2, ST18, ST3GAL6, ST6GALNAC3, ST8SIA4, ST8SIA5, STAG1, STARD13, STARD4, STAT4, STMN1, STMN4, STPG2, STRIP2, STRN, STX6, STXBP5L, SUMF1, SUN2, SUPT3H, SV2A, SV2C, SVEP1, SVIP, SYBU, SYN2, SYN3, SYNDIG1, SYNDIG1L, SYNE1, SYNPO2, SYNPR, SYT1, SYT16, SYT17, SYTL4, TAB2, TAC1, TAFA1, TAFA2, TAGLN, TANC1, TANC2, TBC1D5, TBL1X, TCAF1, TCF4, TEAD1, TENM1, TENM2, TENM3, TERF2IP, TESC, TESPA1, TFEC, TGFB2, TGFBR1, THRB, THSD4, THSD7A, THSD7B, TIAM1, TIMM23B, TIMP2, TJP1, TLE4, TLE5, TLL1, TLR7, TMEFF2, TMEM108, TMEM132B, TMEM132C, TMEM144, TMEM51, TMSB4X, TMTC1, TMTC2, TNFAIP8, TNFRSF10D, TNFSF13B, TNIK, TNPO1, TNR, TOMM70, TOX, TOX2, TOX3, TP53TG5, TPBG, TPD52L1, TPM2, TRHDE, TRIM9, TRIO, TRPC1, TRPC4, TRPM2, TRPS1, TSC22D2, TSGA10, TSHZ2, TSHZ3, TTLL11, TTYH1, TUBA1A, TUBA1B, TULP4, TUSC3, TXNIP, UACA, UBASH3B, UBC, UCHL1, UGCG, UGGT2, UNC13C, UNC5D, UNC79, USP11, USP15, USP25, USP31, USP32, USP54, UTRN, VAMP2, VAT1L, VAV3, VCAN, VOPP1, VPS13A, VPS8, VSNL1, VSTM2A, VSTM2L, VWC2, VWC2L, WASF1, WASF3, WDR17, WIPF3, WSB1, WWC2, WWOX, XKR4, XKR6, XYLT1, YPEL1, YWHAG, YWHAH, ZBTB16, ZBTB20, ZC3H12C, ZC3HAV1, ZEB2, ZFHX3, ZFHX4, ZFPM2, ZFYVE16, ZIC1, ZKSCAN1, ZMAT1, ZMYM2, ZNF280D, ZNF365, ZNF385B, ZNF385D, ZNF521, ZNF536, ZNF608, ZNF706, ZNF804A, ZNF804B, ZNF83, ZNRF3, ZSWIM6
Column: 13073_2025_1519_MOESM1_ESM.xlsx-Table_S7_PDD_DEG-Unnamed_1

Paper: PMC12359983 (part 1 of 2)
